Source: Rummagene, which extracts columns of genes from supplementary tables. Genes are given as human symbols even where the study used another organism, and not in the table's order.

Genes (301): ACACA ACACB ACAT2 ACLY ACTN4 AGBL2 AHNAK AK2 ALDOA ANXA2 APEX1 APRT ARHGEF17 ARL6IP4 ATP5F1A ATP5F1B ATP5PB ATP5PO AXIN1 BSG C1QBP C1orf35 CACYBP CAD CANX CAPZA3 CAT CCT3 CCT4 CCT5 CCT6A CCT7 CCT8 CDKN2A CFL1 CKB CLTC CS CYCS DBN1 DCD DDX39B DDX46 DHX9 DNMT1 DSC1 DSG1 DSP DYNC1H1 EEF1A1 EEF1B2 EEF1D EEF1G EEF2 EIF3F EIF4A1 EIF4A3 EIF4E EIF4G1 EIF4H EIF5B EML4 ENAH ENO1 EPRS1 EWSR1 FABP5 FASN FAU FLG2 FLNA FLNB FUBP1 GAPDH GART GCN1 GLO1 GOT2 GPATCH8 GPI GYG1 H1-10 HADH HINT1 HMGB1 HMGB2 HNRNPA2B1 HNRNPF HNRNPK HNRNPU HRNR HSD17B10 HSP90AA1 HSP90AB1 HSP90B1 HSPA4 HSPA5 HSPA8 HSPA9 HSPD1 HSPE1 HUWE1 HYOU1 IARS1 IRS4 JUP KHSRP KPLCE KPNB1 KPRP KRT1 KRT10 KRT14 KRT16 KRT2 KRT5 KRT9 LARS1 LDHA LDHB LRRC59 LUC7L3 MACF1 MAP1B MAP4 MARCKS MATR3 MCCC1 MCM2 MDH2 MIF MT-ATP6 MTHFD1 MYH10 MYH14 MYH9 MYOM1 NACA NASP NKAP NONO NPM1 NUCLEOLIN OAT OLA1 OTUB1 P4HB PA2G4 PAICS PARK7 PARP1 PC PCBP1 PCCA PCDHA9 PDIA3 PDIA4 PDIA6 PEBP1 PFN1 PGK1 PGRMC1 PHB1 PHB2 PHGDH PIP PKM PLAUR PLP2 PNISR PNN PPIA PPIB PPIG PRAF2 PRDX1 PRDX2 PRDX3 PRDX4 PRDX6 PRKDC PRP4K PRPF38A PRPF38B PRSS3 PSAP PSAT1 PSMA4 PSMA6 PSMA7 PSMB7 PSMD3 RAB7A RACK1 RAD23B RAN RBM39 RCC2 RNPS1 RPL11 RPL12 RPL13 RPL13A RPL15 RPL18 RPL18A RPL21 RPL22 RPL27 RPL27A RPL29 RPL30 RPL32 RPL34 RPL35A RPL36 RPL4 RPL6 RPL7 RPL7A RPLP0 RPLP2 RPS11 RPS13 RPS16 RPS18 RPS19 RPS2 RPS24 RPS25 RPS28 RPS3 RPS3A RPS4X RPS6 RPS8 RPS9 RPSA RRBP1 RSRC1 RSRC2 RTF1 S100A7 SET SF3B1 SFPQ SHMT2 SHROOM3 SLC16A1 SLC25A3 SNRNP200 SNRNP27 SNRPD2 SNRPD3 SOD1 SPATA7 SPTAN1 SPTBN1 SREK1 SREK1IP1 SRRM1 SRRM2 SRSF1 SRSF11 SRSF3 SRSF5 SRSF6 SRSF7 ST13 SUB1 TALDO1 TCOF1 TCP1 TDRD6 TFG TLN1 TMEM263 TPI1 TPR TRIM28 TUBB TUFM U2SURP UBA1 UBE2M UBR4 UCHL1 USP5 USP9X VARS1 VCL VCP VDAC1 VKORC1L1 XRCC6 YBX1 YWHAZ ZCCHC10 ZCCHC17 ZNF697 ZRANB2
Column: 41598_2020_62076_MOESM3_ESM.xlsx-1_-_293_Background-1_HEK293AD_Streptavidin-Agarose_Background_no_probe
Caption: Supplementary information3

Genes (339): ABCD4 ACACA ACACB ACAT2 ACLY AHCY AHNAK ALDOA ANXA2 APRT ARHGDIA ARID1A ARL6IP4 ATP5F1A ATP5F1B ATP5MK ATXN3 BAP1 BCAP31 C1QBP C1orf35 CACYBP CAD CALR CANX CAPZA1 CAPZA3 CCT2 CCT3 CCT4 CCT6A CCT7 CFAP91 CIP2A CKB CLTC CS CYCS CYLD DCD DDB1 DDX17 DDX46 DHX9 DNMT1 DSP DYNC1H1 EEF1A1 EEF1B2 EEF2 EIF4A1 EIF4G1 EIF5B EML4 ENO1 EPRS1 ERAP2 EWSR1 FASN FAU FLG2 FLNA FLNB FUS GANAB GAPDH GCN1 GLO1 GOT2 GPATCH8 GPI GSTP1 HERC2 HERC3 HMGB1 HMGB3 HNRNPA2B1 HNRNPA3 HNRNPF HNRNPK HNRNPL HNRNPU HSD17B10 HSP90AA1 HSP90AB1 HSP90B1 HSPA5 HSPA8 HSPA9 HSPD1 HSPE1 HUWE1 IARS1 IMPDH2 IRS4 ITCH JOSD2 JUP KHSRP KPNB1 KRT1 KRT10 KRT16 KRT2 KRT31 KRT35 KRT36 KRT5 KRT82 KRT83 KRT85 KRT9 LARS1 LDHA LDHB LRRC15 LRRC59 LUC7L3 MACF1 MAP1B MAP4 MAPRE1 MARCKS MAT2A MCCC1 MDH2 MIF MYH10 MYH14 MYH9 MYOC NAP1L1 NKAP NUCLEOLIN OTUB1 OTUB2 OTUD1 OTUD3 OTUD4 OTUD5 OTUD6B OTUD7A OTUD7B P4HB PA2G4 PAICS PARK7 PARP1 PC PCBD1 PCBP1 PCCA PDIA3 PDIA6 PDS5A PFN1 PGD PGK1 PHB1 PHB2 PHGDH PKM PLAUR PNN PPIA PPIB PRDX1 PRDX2 PRDX3 PRDX6 PRKDC PRPF38A PRPF38B PRPF8 PRRC2C PRSS3 PSMA1 PSMB1 PSMD2 PTPN6 RAB7A RACK1 RAN RANBP1 RBM25 RBM39 RCC2 RNPS1 RPL10A RPL11 RPL12 RPL13 RPL13A RPL15 RPL18 RPL18A RPL19 RPL22 RPL23 RPL24 RPL27 RPL27A RPL28 RPL29 RPL30 RPL34 RPL35A RPL39 RPL4 RPL6 RPL7 RPL7A RPLP0 RPLP2 RPS11 RPS12 RPS13 RPS15 RPS16 RPS18 RPS19 RPS2 RPS23 RPS24 RPS25 RPS28 RPS3 RPS3A RPS6 RPS8 RPS9 RPSA RRBP1 RSRC1 RSRC2 RUVBL1 SELENBP1 SF3A1 SFPQ SHROOM3 SLC16A1 SLC1A5 SLC25A3 SLC25A5 SLC25A6 SLIRP SMC2 SMCHD1 SND1 SNRNP200 SNRNP27 SNRPA1 SNRPD2 SNRPD3 SOD1 SPTAN1 SPTBN1 SREK1 SRRM1 SRRM2 SRSF11 SRSF4 SUB1 TBC1D10B TCERG1 TCOF1 TCP1 TIMM13 TKT TLN1 TMEM109 TMEM263 TPI1 TPR TRIM28 TUBB TXNDC5 U2SURP UBA1 UBE2M UBE3C UBR4 UBR5 UCHL1 UCHL3 UCHL5 USP1 USP10 USP11 USP12 USP14 USP15 USP16 USP19 USP2 USP20 USP21 USP22 USP24 USP25 USP27X USP28 USP30 USP31 USP32 USP33 USP34 USP35 USP36 USP37 USP38 USP4 USP40 USP42 USP45 USP46 USP47 USP48 USP5 USP51 USP54 USP7 USP8 USP9X VARS1 VCP VCPIP1 VDAC1 VKORC1L1 XRCC5 XRCC6 YBX1 YOD1 ZBTB20 ZCCHC10 ZCCHC17 ZRANB1 ZRANB2 ZUP1
Column: 41598_2020_62076_MOESM3_ESM.xlsx-2_-_Bio-Ub-PA-2_HEK293AD_1_uM_Biotin-Ub-PA
Caption: Supplementary information3

Genes (407): ACACA ACACB ACLY ACTA1 ACTA2 ACTB ACTBL2 ACTC1 ACTG1 ACTG2 ACTN1 ACTN3 ACTN4 AFDN AHNAK ALDOA ALDOC ANXA2 APEX1 ARHGDIA ARID1A ARL6IP4 ATP5F1A ATP5F1B ATP5MF ATP5MF-PTCD1 ATXN3 ATXN3L AUP1 BAP1 BCOR C1orf35 CAD CANX CAPZA3 CCT4 CCT5 CCT6A CCT8 CFL1 CKB CLTC CLTCL1 COPA CS CSE1L CYCS CYLD DBN1 DCD DDX46 DNMT1 DSC1 DSG1 DSP DYNC1H1 EEF1A1 EEF1A2 EEF1G EEF2 EIF4A1 EIF4A2 EIF4A3 EIF4G1 EIF4G3 EIF5A EIF5A2 EIF5AL1 EIF5B EML4 ENO1 ENO2 ENO3 EPN1 EPN3 EPRS1 ERAP2 FASN FLG2 FLNA FLNB FLNC FMC1-LUC7L2 GAPDH GAPDHS GCN1 GMPS GPATCH8 HACD3 HECTD1 HNRNPF HNRNPH1 HNRNPH2 HNRNPK HNRNPU HSD17B10 HSP90AA1 HSP90AB1 HSP90B1 HSPA1A HSPA1B HSPA1L HSPA2 HSPA5 HSPA6 HSPA8 HSPA9 HSPD1 HSPE1 HSPE1-MOB4 HUWE1 IMPDH2 IRS4 JOSD2 JUP KHSRP KLHL8 KPNB1 KRT1 KRT10 KRT13 KRT14 KRT15 KRT16 KRT17 KRT19 KRT2 KRT20 KRT222 KRT24 KRT3 KRT4 KRT5 KRT6A KRT6B KRT6C KRT7 KRT71 KRT72 KRT73 KRT74 KRT75 KRT76 KRT77 KRT79 KRT8 KRT84 KRT9 LDHA LDHB LOC101060212 LOC102724737 LRRFIP1 LUC7L2 LUC7L3 MACF1 MAP1B MAP4 MARCKS MATR3 MCCC1 MIF MINDY3 MT-ATP6 MYH10 MYH11 MYH14 MYH9 MYOC NACA NASP NKAP NME1 NME1-NME2 NME2 NPEPPS NUCLEOLIN OLA1 OTUB1 OTUB2 OTUD3 OTUD4 OTUD5 OTUD6B OTUD7A OTUD7B P4HB PAICS PARK7 PARP1 PC PCBP1 PCBP2 PCBP3 PCCA PDIA3 PDS5A PFN1 PGD PGK1 PHGDH PKLR PKM PLAUR PLBD2 PNN POTEE POTEF POTEJ PPIA PPIB PPP6R3 PRDX1 PRDX2 PRDX3 PRDX4 PRDX6 PRKDC PRP4K PRPF38A PRPF38B PRPF8 PRRC2C PRSS3 PSMD2 PTPN6 RAB7A RAD23B RAN RANBP1 RAP1A RAP1B RARS1 RBM39 RNF14 RNF216 RNF31 RNPS1 RPL13 RPL13A RPL17 RPL17-C18orf32 RPL18 RPL23 RPL27 RPL27A RPL29 RPL30 RPL39 RPL4 RPL6 RPL7 RPLP2 RPS11 RPS13 RPS14 RPS16 RPS20 RPS23 RPS25 RPS27A RPS3 RPS8 RPS9 RSRC1 RSRC2 S100A7 SENP8 SFN SFPQ SHROOM3 SND1 SNRNP200 SNRNP27 SPAG9 SPRR2A SPRR2B SPRR2D SPRR2E SPRR2G SPTAN1 SPTBN1 SQSTM1 SREK1 SRRM1 SRRM2 SRSF11 SRSF2 SRSF4 SRSF5 SRSF6 SRSF8 SSR4 TBC1D15 TBC1D8B TCOF1 TCP1 TLN1 TMEM263 TMT1A TNPO1 TNPO2 TPI1 TPM3 TRAP1 TRIM25 TRIM28 TRIP12 TUBA1A TUBA1B TUBA1C TUBA3C TUBA3D TUBA3E TUBA4A TUBA8 TUBAL3 TUBB TUBB1 TUBB2A TUBB2B TUBB3 TUBB4A TUBB4B TUBB6 TUBB8 TXN TXNL1 U2SURP UBA1 UBA52 UBB UBC UBE2E1 UBE2E2 UBE2E3 UBE3A UBE3C UBR4 UBR5 UCHL1 UCHL3 UCHL5 USP1 USP10 USP11 USP12 USP13 USP14 USP15 USP16 USP19 USP2 USP20 USP21 USP22 USP24 USP25 USP27X USP28 USP3 USP30 USP31 USP32 USP33 USP34 USP35 USP36 USP37 USP38 USP4 USP40 USP42 USP43 USP45 USP46 USP47 USP48 USP5 USP51 USP54 USP6 USP7 USP8 USP9X USP9Y VARS1 VCL VCPIP1 VKORC1L1 YBX1 YBX2 YBX3 YOD1 YWHAB YWHAE YWHAG YWHAH YWHAQ YWHAZ ZCCHC10 ZCCHC17 ZFYVE9 ZNFX1 ZRANB1 ZRANB2 ZUP1
Column: 41598_2020_62076_MOESM3_ESM.xlsx-3_-_Bio-Ub-VME-3_HEK293AD_1_uM_Biotin-Ub-VME
Caption: Supplementary information3

Genes (1107): AARS1 AARS2 AASDHPPT ABCE1 ABCF1 ACAA2 ACACA ACACB ACAT1 ACAT2 ACBD3 ACLY ACO2 ACOT7 ACP1 ACTA1 ACTA2 ACTB ACTBL2 ACTC1 ACTG1 ACTG2 ACTN1 ACTN2 ACTN3 ACTN4 ADD1 ADSS2 AFG3L2 AHCY AHNAK AIFM1 AIMP1 AIP AK2 AKR1A1 AKR1B1 ALDH18A1 ALDH1A2 ALDH9A1 ALDOA ALDOC ANK2 ANP32A ANP32B ANP32E ANXA1 ANXA2 ANXA5 ANXA6 ANXA7 AP3B1 APEX1 APMAP ARCN1 ARF1 ARF3 ARF4 ARF5 ARFIP1 ARHGDIA ARL3 ARL6IP4 ARL6IP5 ARPC1A ATG3 ATIC ATP12A ATP1A1 ATP1A2 ATP1A3 ATP1A4 ATP1B3 ATP2A1 ATP2A2 ATP4A ATP5F1A ATP5F1B ATP5F1C ATP5F1D ATP5ME ATP5MF ATP5MF-PTCD1 ATP5MG ATP5MK ATP5PB ATP5PD ATP5PO ATP6V1A ATXN10 ATXN3 ATXN3L AUP1 BAG2 BAG6 BAP1 BASP1 BAX BLK BLMH BLVRA BRD3 BRD4 BSG BUB3 BZW2 C1QBP C1orf35 CACYBP CAD CALR CAND1 CANX CAP1 CAPNS1 CAPRIN1 CAPZA1 CAPZA2 CAPZB CASK CAT CBR1 CCAR1 CCAR2 CCS CCT2 CCT3 CCT4 CCT5 CCT6A CCT6B CCT7 CCT8 CD47 CDC5L CDK1 CDK20 CDV3 CFL1 CFL2 CHCHD3 CHD4 CHD5 CHORDC1 CIAPIN1 CILK1 CKAP4 CKAP5 CKB CLIC1 CLNS1A CLTC CLTCL1 CLUH CMBL CNDP2 CNPY2 COL6A1 COPA COPB1 COPB2 CORO1C COXFA4 CPD CPNE3 CPS1 CRELD2 CRMP1 CS CSE1L CSNK2B CTNND1 CTPS1 CUL3 CYB5R3 CYCS CYLD CYRIB DAD1 DARS1 DBN1 DCAF7 DCD DCTN4 DCXR DDB1 DDI2 DDOST DDRGK1 DDX1 DDX17 DDX21 DDX39A DDX39B DDX3X DDX3Y DDX4 DDX42 DDX46 DDX5 DFFA DHRS7 DHX15 DHX9 DLAT DLD DLST DNAJA1 DNAJA2 DNAJC7 DNAJC9 DNM1L DNMT1 DPP3 DPYSL2 DRG1 DSG2 DSP DSTN DUT DYNC1H1 DYNC1I2 DYNC1LI2 DYNLL2 DYNLRB1 DYNLRB2 ECH1 ECHS1 ECI1 EDC4 EDF1 EEF1A1 EEF1A2 EEF1B2 EEF1D EEF1G EEF2 EIF1AX EIF1AY EIF2AK2 EIF2S1 EIF2S2 EIF2S3 EIF3A EIF3B EIF3D EIF3G EIF4A1 EIF4A2 EIF4A3 EIF4E EIF4G1 EIF4G3 EIF4H EIF5A EIF5A2 EIF5AL1 EIF5B ELAC2 EML4 ENO1 ENO2 ENO3 EPB41L3 EPN1 EPN3 EPPK1 EPRS1 EPS15 ERO1A ERP29 ESYT1 ETF1 ETFA ETFB EWSR1 EZR FABP5 FASN FAU FDPS FDXR FEN1 FGFR1 FGFR2 FGFR3 FGFR4 FGR FHL1 FKBP2 FKBP4 FLG2 FLNA FLNB FLNC FLOT1 FLOT2 FMC1-LUC7L2 FUBP1 FYN G3BP1 GALK1 GANAB GAPDH GAPDHS GART GATD3 GCN1 GDI1 GDI2 GET3 GLA GLG1 GLO1 GLUD1 GLUD2 GMPS GNAI3 GNAS GNB1 GNB2 GNB4 GNG12 GNL1 GOLGB1 GOT1 GOT2 GPATCH8 GPI GRB2 GRHPR GRN GRPEL1 GSPT1 GSPT2 GSR GSS GSTM3 GSTO1 GSTP1 GTF2A1 HADH HADHA HADHB HARS1 HARS2 HCFC1 HCK HDAC1 HDAC2 HEBP2 HECTD1 HECTD3 HIP1 HK1 HLA-A HLA-C HLCS HMGB1 HMGB2 HMGCS1 HNRNPA1 HNRNPA1L2 HNRNPA2B1 HNRNPA3 HNRNPC HNRNPD HNRNPDL HNRNPF HNRNPH1 HNRNPH2 HNRNPK HNRNPL HNRNPM HNRNPR HNRNPU HPRT1 HSD17B10 HSD17B11 HSD17B4 HSF1 HSP90AA1 HSP90AB1 HSP90B1 HSPA1A HSPA1B HSPA1L HSPA2 HSPA4 HSPA5 HSPA6 HSPA8 HSPA9 HSPBP1 HSPD1 HSPE1 HSPE1-MOB4 HUWE1 HYOU1 IARS1 IARS2 IDH1 IDH2 IDH3A IDH3B IDI1 IGF2BP1 IGF2BP2 IGF2BP3 IGF2R ILF2 ILKAP IMMT IMPDH2 IQGAP1 IRAK1 IRS4 ISOC1 ITGB1 ITGB5 JUP KCTD12 KHSRP KIF2A KIF5A KIF5B KIF5C KLC1 KPLCE KPNA2 KPNB1 KRT1 KRT10 KRT13 KRT14 KRT15 KRT16 KRT2 KRT25 KRT27 KRT28 KRT3 KRT4 KRT5 KRT6A KRT6B KRT6C KRT7 KRT71 KRT72 KRT73 KRT74 KRT75 KRT76 KRT77 KRT79 KRT8 KRT84 KRT9 KTN1 LAGE3 LAMP2 LAP3 LARP1 LARS1 LBR LCK LDHA LDHB LETM1 LGALS3BP LIMA1 LIN7A LIN7C LMAN2 LOC101060212 LOC102724023 LOC102724737 LPCAT3 LRBA LRPPRC LRRC47 LRRC57 LRRC59 LSM2 LSM6 LTA4H LUC7L2 LUC7L3 LYN MACF1 MAD2L1 MAK MAP1B MAP2K1 MAP4 MAPRE1 MARCKS MAT2A MAVS MCCC1 MCM2 MCM3 MCM4 MCM5 MCM6 MCM7 MDH1 MDH2 ME2 MESD METTL2B MGST1 MGST2 MIF MOV10 MPDU1 MSN MT-ATP6 MT-ATP8 MTA1 MTA2 MTHFD1 MTHFD1L MTHFD2 MTPN MTURN MYH1 MYH10 MYH11 MYH13 MYH14 MYH2 MYH3 MYH4 MYH6 MYH7 MYH7B MYH8 MYH9 MYL12A MYL12B MYL6 MYO18A MYO1B MYO1C MYO6 NAA15 NACA NAE1 NANS NAP1L1 NAP1L4 NARS1 NASP NCAPD2 NDRG1 NEK9 NIPSNAP2 NKAP NME1 NME1-NME2 NME2 NNT NONO NPEPPS NPM1 NSDHL NT5DC2 NTPCR NUCLEOLIN NUDC OAT OLA1 OTUB1 OTUB2 OTUD3 OTUD4 OTUD5 OTUD6B OTUD7A OTUD7B P3H1 P4HB PA2G4 PABPC1 PABPC1L PABPC1L2A PABPC1L2B PABPC3 PABPC4 PABPC5 PAFAH1B2 PAICS PAPOLA PARP1 PC PCBD1 PCBP1 PCBP2 PCBP3 PCCA PCCB PCK2 PCNA PCNP PDAP1 PDCD5 PDCD6IP PDHB PDIA3 PDIA4 PDIA6 PDS5A PEBP1 PFAS PFKP PFN1 PGAM1 PGAM2 PGAM4 PGD PGK1 PGK2 PGLS PGRMC1 PGRMC2 PHB1 PHB2 PHGDH PITPNB PKM PLAA PLAUR PLP2 PLS3 PNP POLR2A POTEE POTEF POTEJ PPA1 PPA2 PPAT PPIA PPIAL4A PPIB PPIG PPIH PPM1G PPME1 PPP1CA PPP2R1A PPP2R2A PPP2R2C PPP5C PPP6R3 PPT1 PRAF2 PRDX1 PRDX2 PRDX3 PRDX4 PRDX5 PRDX6 PRKAR2A PRKCI PRKCSH PRKDC PRMT1 PRMT5 PRP4K PRPF19 PRPF38A PRPF38B PRPF40A PRPF8 PRRC2C PRSS1 PRSS2 PRSS3 PRXL2A PSAP PSAT1 PSMA1 PSMA4 PSMA5 PSMA6 PSMA7 PSMA8 PSMB1 PSMB2 PSMB3 PSMB6 PSMB7 PSMC1 PSMC2 PSMC3 PSMD1 PSMD11 PSMD13 PSMD2 PSMD3 PSMD6 PSME3 PTBP1 PTGES3 PXN PYCR1 PYCR2 RAB11A RAB11B RAB14 RAB1A RAB1B RAB2A RAB6A RAB6B RAB7A RAB9A RABL6 RACK1 RAD23B RAN RANBP1 RANBP2 RAP1A RAP1B RARS1 RBBP4 RBBP7 RBM39 RBM8A RCC1 RCC2 RCN1 RDX RHOA RHOB RHOC RIF1 RNF20 RNF216 RNF31 RNF40 RNH1 RNPEP RNPS1 RPA1 RPL10 RPL10A RPL11 RPL12 RPL13 RPL13A RPL15 RPL17 RPL17-C18orf32 RPL18 RPL18A RPL19 RPL21 RPL22 RPL23 RPL24 RPL26 RPL26L1 RPL27 RPL27A RPL29 RPL3 RPL30 RPL31 RPL34 RPL35 RPL35A RPL36 RPL37A RPL39 RPL4 RPL5 RPL6 RPL7 RPL7A RPL8 RPL9 RPLP0 RPLP2 RPN1 RPN2 RPS11 RPS12 RPS13 RPS14 RPS15 RPS15A RPS16 RPS17 RPS18 RPS2 RPS20 RPS21 RPS23 RPS24 RPS25 RPS27 RPS27A RPS27L RPS28 RPS29 RPS3 RPS3A RPS4X RPS4Y2 RPS6 RPS7 RPS8 RPS9 RPSA RRAGC RRAGD RRBP1 RRM1 RSRC1 RSRC2 RTN4 RUVBL1 RUVBL2 SAR1A SAR1B SARNP SARS2 SCAF8 SCAMP3 SCP2 SCRIB SCRN1 SDHA SDHB SEC11A SEC16A SEC22B SEC23A SEC24C SEC31A SEC61A1 SEC63 SEPTIN11 SEPTIN6 SEPTIN8 SERBP1 SERPINB6 SERPINH1 SET SETSIP SF3A1 SF3B1 SF3B3 SFN SFPQ SFXN1 SHMT1 SHMT2 SHROOM3 SLC1A5 SLC25A10 SLC25A3 SLC25A31 SLC25A4 SLC25A5 SLC25A6 SLC3A2 SLIRP SLK SMARCC2 SMC2 SMC4 SMCHD1 SND1 SNRNP200 SNRNP27 SNRPB SNRPD2 SNRPD3 SNRPF SNRPN SNX1 SNX2 SNX3 SOD1 SOD2 SPAG9 SPTAN1 SPTBN1 SPTBN2 SQSTM1 SRC SREK1 SRM SRP14 SRP68 SRP72 SRPRB SRRM1 SRRM2 SRRT SRSF1 SRSF11 SRSF2 SRSF3 SRSF4 SRSF5 SRSF6 SRSF7 SRSF8 SSB SSBP1 SSR1 SSR3 SSR4 ST13 STMN1 STMN2 STRAP STT3A STUB1 SUB1 SUMO1 SYNCRIP SYNGR2 TAGLN2 TALDO1 TARDBP TARS1 TBC1D10B TBC1D15 TBC1D8B TBCB TCERG1 TCOF1 TCP1 TFG THOC2 TIMM13 TKT TLE3 TLN1 TLN2 TMED9 TMEM109 TMEM165 TMEM263 TMPO TMT1A TMX1 TNPO1 TNPO2 TOM1 TOMM40 TPI1 TPM1 TPM2 TPM3 TPM4 TPR TRAM1 TRAP1 TRAPPC3 TRIM25 TRIM28 TRIP12 TRIP13 TTLL12 TUBA1A TUBA1B TUBA1C TUBA3C TUBA3D TUBA3E TUBA4A TUBA8 TUBAL3 TUBB TUBB1 TUBB2A TUBB2B TUBB3 TUBB4A TUBB4B TUBB6 TUBB8 TUFM TWF1 TXN TXNDC17 TXNDC5 TXNL1 TYMS U2AF2 U2SURP UBA1 UBA2 UBA52 UBAP2L UBB UBC UBE2M UBE2N UBE2NL UBE2R2 UBE2S UBE2V2 UBE3C UBR4 UBR5 UBXN1 UCHL1 UCHL3 UCHL5 UQCRC1 UQCRC2 USO1 USP1 USP10 USP11 USP12 USP13 USP14 USP15 USP16 USP19 USP20 USP21 USP22 USP24 USP25 USP28 USP30 USP31 USP32 USP33 USP34 USP35 USP36 USP37 USP38 USP4 USP40 USP42 USP45 USP46 USP47 USP48 USP5 USP54 USP6 USP7 USP8 USP9X USP9Y VAMP2 VAMP3 VAPA VARS1 VCL VCP VCPIP1 VDAC1 VDAC2 VDAC3 VIM VKORC1 VKORC1L1 WARS1 WASHC4 WDR1 WDR18 WDR77 WDR82 WNK1 WNK2 WNK4 XPO1 XPO5 XPO7 XRCC5 XRCC6 YARS1 YBX1 YBX2 YBX3 YES1 YOD1 YWHAB YWHAE YWHAG YWHAH YWHAQ YWHAZ ZCCHC10 ZCCHC17 ZFYVE9 ZNF318 ZRANB1 ZRANB2 ZUP1 ZYX
Column: 41598_2020_62076_MOESM3_ESM.xlsx-4_-_Bio-Ub-VS-4_HEK293AD_1_uM_Biotin-Ub-VS
Caption: Supplementary information3

Genes (385): ACACA ACACB ACAT2 ACLY ACO2 ADRM1 AHSG ALB ANXA2 ANXA5 AP3D1 ARHGEF4 ARL6IP4 ATF3 ATIC ATP1A1 ATP2A2 ATP5F1A ATXN3 AUP1 BAG2 BAG3 BAP1 BCAP31 CACNA1H CAD CALR CAND1 CANX CAP1 CAPZA3 CAPZB CCT2 CCT3 CCT4 CCT5 CCT6A CCT7 CCT8 CDC37 CDC42 CFL1 CKB CLTC CNPY2 COPA CORO1C CRELD2 CSE1L CYLD DCD DDX46 DMD DSP DUT DYNC1H1 DYNLT1 EEF1A1 EEF1B2 EEF1G EEF2 EIF3B EIF4A1 EIF4B EIF4G1 EIF5A EIF6 ENO1 EPRS1 ETFA EZR FASN FKBP4 FLG2 FLNA FUBP1 GAPDH GCN1 GLO1 GOT2 GPATCH8 GPI GSTP1 HACD3 HECTD1 HECW1 HINT1 HNRNPA2B1 HNRNPAB HNRNPK HNRNPL HNRNPU HSP90AA1 HSP90AB1 HSP90B1 HSPA4 HSPA5 HSPA8 HSPA9 HSPD1 HSPE1 HTR2A HUWE1 IDUA ILF3 IPO4 IRS4 ITCH ITGB1 ITGB5 JOSD1 KHSRP KIF27 KIF5B KLRB1 KPNB1 KRT1 KRT14 KRT17 KRT2 KRT5 KRT71 KRT77 KTN1 LARS1 LDHA LDHB LMF2 LRBA LRP2 LRPPRC LRRC59 LUC7L3 LYZ MALRD1 MAP4 MARCHF7 MARCKS MARCKSL1 MCCC1 MDH1 MINDY3 MINDY4 MYBBP1A MYH10 MYH9 MYO6 MYPN NAP1L1 NCF4 NOAZFP NOLC1 NONO NPM1 NUCLEOLIN NUDC NUP155 OAT OBP2A OR4X1 OTUB1 OTUB2 OTUD1 OTUD3 OTUD4 OTUD5 OTUD6B OTUD7A OTUD7B P4HB PARK7 PARP1 PC PCBP2 PCCA PCNT PDIA3 PDIA4 PDIA6 PFKL PFN1 PGK1 PHB1 PHB2 PHGDH PKM PNN POP1 PPIA PPIG PPP1R7 PRDX1 PRDX2 PRDX3 PRDX5 PRDX6 PRKDC PRMT1 PRMT5 PRPF38A PRPF38B PRPF8 PRSS3 PSMA1 PSMA2 PSMA3 PSMB7 PSMC3 PTBP1 PTDSS2 PTGES3 RAB1B RAB44 RACK1 RAN RANBP1 RANBP2 RBBP7 RBM39 RCC2 RCN1 RECQL RNF14 RNF216 RNF31 RNPS1 RPL12 RPL13 RPL13A RPL14 RPL15 RPL18 RPL18A RPL21 RPL23 RPL28 RPL29 RPL3 RPL30 RPL34 RPL35 RPL35A RPL36 RPL39 RPL5 RPL6 RPL7 RPL9 RPLP1 RPLP2 RPN2 RPS13 RPS15A RPS16 RPS17 RPS24 RPS25 RPS3 RPS3A RPS5 RPS6 RPS7 RPS8 RPS9 RRAS2 RRM1 SAE1 SEMA4C SENP8 SERBP1 SET SF3B3 SFPQ SLC10A7 SLC1A5 SLC25A3 SLC25A5 SLFN11 SMARCA4 SMS SNRNP200 SNRNP27 SON SPATA13 SPTAN1 SRBD1 SREK1IP1 SRP14 SRP19 SRRM1 SRRM2 SRSF11 SRSF4 SRSF7 SSB SSBP1 ST13 STK31 STT3A SURF4 SYNCRIP SYT2 TBC1D15 TBKBP1 TCOF1 TCP1 TEKTIP1 TFAP2D TLN1 TMEM263 TMEM33 TPI1 TRIM28 TUBB TUBB2B TUBB4B TXN TXNL1 UBA1 UBE2L3 UBE2M UBE3A UBE3C UBR5 UCHL1 UCHL3 UCHL5 USP1 USP10 USP11 USP12 USP14 USP15 USP16 USP19 USP2 USP20 USP21 USP22 USP24 USP25 USP27X USP28 USP3 USP30 USP31 USP32 USP33 USP34 USP35 USP36 USP37 USP38 USP4 USP40 USP42 USP45 USP46 USP47 USP48 USP5 USP54 USP7 USP8 USP9X VARS1 VCL VCP VCPIP1 VDAC2 WRNIP1 XPO1 XPOT XRCC6 YBX1 YIPF5 YOD1 YWHAB YWHAE YWHAQ YWHAZ ZCCHC17 ZNF518B ZRANB1 ZUP1
Column: 41598_2020_62076_MOESM3_ESM.xlsx-5_-_ABPP_177A-5_HEK293AD_1_1_Biotin-Ub-PA_Biotin-Ub-VME_XL177A_dose_response
Caption: Supplementary information3

Genes (561): AARS1 ABCE1 ABCF1 ABCF2 ACACA ACACB ACAT2 ACLY ACO2 ACOT7 ACSL3 ACSL4 ACTN4 ACTR3 ADH5 ADNP ADSS2 AFDN AGL AHCY ALDH18A1 ALDH5A1 ALDH7A1 ALDH9A1 ALDOA ANXA2 ANXA5 ANXA6 APEH APEX1 ARHGDIA ARIH2 ASNS ATIC ATP13A1 ATP1A1 ATP2A2 ATP2B1 ATP5F1A ATP5F1B ATP6V0D1 ATP6V1A ATXN10 ATXN2L BCAT1 BCKDHA BIRC6 BRAT1 BUB3 BZW1 BZW2 C1QBP CAD CALCOCO2 CAND1 CANX CAP1 CAPN1 CAPN2 CAPRIN1 CAPZB CARS1 CASK CAT CCDC97 CCT2 CCT3 CCT4 CCT5 CCT6A CCT7 CCT8 CDC37 CDC42 CFL1 CHD4 CHORDC1 CIAPIN1 CKAP5 CKB CLIC1 CLIC4 CLPTM1 CLTC CLUH CNBP CNOT1 COPA COPB2 COPG1 CORO1C CPNE3 CPSF4 CSDE1 CSE1L CSK CSNK2B CSRP2 CTPS1 DARS1 DCTN1 DDB1 DDX1 DDX17 DDX21 DDX3X DDX46 DDX5 DENND4A DHCR7 DHX15 DHX29 DHX30 DHX9 DLAT DLD DNAAF5 DNAJA1 DNAJC7 DNM1L DNMT1 DPYSL2 DPYSL3 DRG1 DSP DUT DYNC1H1 DYNC1I2 ECHS1 ECI1 ECPAS EDC4 EEA1 EEF1A1 EEF1B2 EEF1G EEF2 EFTUD2 EGLN1 EIF2S1 EIF2S3 EIF3A EIF3B EIF3D EIF3G EIF3I EIF3K EIF3L EIF4A1 EIF4A3 EIF4G1 EIF5B ELAC2 ELP1 ENO1 EP300 EPRS1 ERO1A ESD ESYT1 ETFA EXOC4 EZR FABP5 FASN FBN2 FHL1 FHL2 FKBP4 FLNA FLNB FSCN1 FUBP1 FUS GANAB GAPDH GART GBF1 GCLC GCN1 GDI2 GEMIN4 GEMIN5 GET3 GFPT1 GHDC GLMN GLOD4 GLRX3 GMPS GOT2 GPATCH8 GPI GPX1 GPX4 GRSF1 GSPT1 GSTO1 GSTP1 GTF3C4 HACD3 HADHA HADHB HARS1 HAT1 HCCS HCFC1 HDAC2 HECTD1 HK1 HMGCS1 HMOX2 HNRNPA2B1 HNRNPK HNRNPL HNRNPM HNRNPU HSD17B10 HSD17B4 HSP90AA1 HSP90AB1 HSP90B1 HSPA4 HSPA4L HSPA5 HSPA8 HSPA9 HSPD1 HSPH1 HUWE1 IARS1 IARS2 IGF2BP1 IGF2R ILF3 IMPDH2 IPO4 IPO5 IPO7 IPO8 IPO9 IRF2BP2 IRS4 ITGB1 ITGB5 KDM5C KHSRP KIF11 KIF5B KPNA2 KPNB1 KRT1 KRT16 KRT5 LAMB1 LAMC1 LARP1 LARS1 LBR LDHA LDHB LIN28B LRBA LRPPRC LTA4H LTN1 LUC7L3 LYAR MAP4 MAT2A MATR3 MCCC1 MCM2 MCM3 MCM5 MCM6 MCM7 MDH1 MDH2 MIB1 MMS19 MSH2 MSH6 MTA2 MTHFD1 MYBBP1A MYG1 MYH10 MYH9 MYO6 NAA15 NACA NARS1 NASP NCAPD2 NCAPG NCAPG2 NCAPH NDUFS1 NFX1 NFXL1 NMT1 NNT NONO NOSIP NPC2 NPEPPS NPM1 NSUN2 NUCLEOLIN NUDC NUP155 NUP205 NUP85 OAT P4HA1 P4HB PA2G4 PAICS PARK7 PARP1 PC PCCA PCM1 PCNA PDCD6IP PDHA1 PDIA3 PDIA4 PDIA6 PDLIM5 PDS5A PEBP1 PFAS PFKP PFN1 PGD PGK1 PGM2 PHB1 PHF6 PHGDH PKM PLAA PLAUR PLS3 PNP POLD1 POLR2A POLR2B PPA1 PPAT PPIA PPIB PPM1G PPP2R1A PRDX1 PRDX2 PRDX3 PRDX4 PRDX5 PRDX6 PREP PRKCSH PRKDC PRMT1 PRMT5 PRPF6 PRPF8 PSAP PSAT1 PSMA1 PSMA6 PSMB1 PSMB7 PSMC2 PSMC6 PSMD1 PSMD2 PSMD4 PSMG1 RACK1 RAD50 RAN RANBP2 RANGAP1 RARS1 RBM22 RBM39 RCC2 RECQL RINT1 RMND5A RNF20 RNF214 RNF40 RNH1 RNPEP RPA1 RPAP1 RPL12 RPL13 RPL13A RPL15 RPL18 RPL18A RPL23 RPL27A RPL3 RPL30 RPL4 RPL5 RPL6 RPL7A RPLP0 RPN1 RPN2 RPS11 RPS12 RPS13 RPS14 RPS16 RPS19 RPS2 RPS23 RPS3 RPS3A RPS4X RPS5 RPS6 RPS7 RPS8 RPSA RTRAF RUVBL1 RUVBL2 SAE1 SART3 SCAMP3 SDHA SDHB SEC23A SEC24C SEC63 SELENOO SERBP1 SF3B3 SFPQ SFXN1 SHMT2 SKIC3 SLC16A1 SLC1A5 SLC25A3 SLC6A15 SLFN11 SMC1A SND1 SNRNP200 SNRPD2 SNX6 SOAT1 SPTAN1 SRRM1 SRRM2 SRRT SRSF11 SRSF3 SRSF7 SSBP1 ST13 STIP1 STRAP STT3A STT3B STUB1 SUPT16H SUPT6H SYNCRIP TAGLN2 TARDBP TARS1 TBCA TCEA1 TCOF1 TCP1 TES TIMCC TKT TLE3 TLN1 TMEM263 TMPO TNPO3 TOMM34 TPI1 TPM3 TRAF2 TRAF6 TRAP1 TRIM25 TRIM28 TRIM65 TRIP13 TRMT1 TRMT1L TSLIG3A TTK TTLL12 TUBGCP2 TUFM TXNDC5 TXNRD1 UBA1 UBA2 UBA6 UBE2M UBE2O UCHL1 UHRF1 UIMC1 UNC45A UNK UPF1 UQCRC1 UQCRC2 USO1 USP11 USP39 USP5 USP7 USP9X VARS1 VCL VCP VDAC1 VDAC2 VDAC3 VPS51 WDR1 WDR77 WRNIP1 XIAP XPO1 XPO5 XPOT XRCC3 XRCC5 XRCC6 YARS1 YTHDC2 YWHAB YWHAE YWHAZ ZC3H15 ZC3H4 ZC3HAV1 ZNHIT2 ZPR1 ZRANB2 ZW10
Column: 41598_2020_62076_MOESM3_ESM.xlsx-6_-_177A-DTB-6_HEK293AD_XL177A-DTB_XL177A_dose_response
Caption: Supplementary information3

Genes (334): ABCA12 ABHD4 ABTB2 ACER2 ACTA2 ACYP2 ADGRG1 AEN AIFM2 AK3 AKAP9 ALDH1A3 ALOX5 AMOTL1 AMZ2 ANKRA2 ANXA4 APAF1 APOBEC3C APOBEC3H ARC ARHGEF3 ARVCF ASCC3 ASTN2 ATF3 BAX BBC3 BBS2 BCL2L1 BCL6 BHLHE40 BLCAP BLOC1S2 BMP7 BORCS7 BTBD10 BTG1 BTG2 BTG3 CAPN2 CASP6 CATSPERG CAV1 CCDC51 CCDC90B CCNG1 CCNK CD82 CDH8 CDIP1 CDKN1A CEL CERS5 CES2 CFLAR CGB7 CHST14 CLCA2 CLDN1 CLP1 CMBL COBLL1 COL7A1 CPE CPEB2 CPEB4 CPSF4 CROT CSF1 CSNK1G1 CYFIP2 CYP4F3 CYRIA DAPK1 DCP1B DDB2 DDIT4 DGKA DHRS3 DNAI3 DNAJB2 DOCK8 DRAM1 DUSP11 DUSP5 DUSP7 DYRK3 E2F7 EBI3 EDA2R EDN2 EFNB1 EI24 EML2 ENC1 ENPP2 EPHA2 EPN3 EPS8L2 ETV7 FAM13C FAS FBXO22 FBXO32 FBXW7 FCHO2 FCHSD2 FDXR FHL2 FLRT2 FOSL1 FUCA1 GADD45A GASK1B GBE1 GCC2 GDF15 GLS2 GNAI1 GPC1 GPR87 GPX1 GRHL3 HES1 HES2 HHAT HRAS HSD17B3 HSPA4L ICOSLG IER5 IGDCC4 IGFBP7 IKBIP IL1B INKA2 INPP1 INSYN2A ISCU ISYNA1 ITGA3 JAG1 KCNN4 KITLG KLHDC7A KRT15 KRT8 KSR1 LACC1 LAPTM5 LCE1E LIF LIMK2 LMNA LPXN LRATD2 LRP1 LRPAP1 MAST4 MCC MDM2 METTL8 MFAP3L MICALL1 MIMS2 MKNK2 MLF2 MON2 MR1 MRPL49 MYBPHL MYLK MYO6 MYOF NADSYN1 NEFL NFKBIA NHLH2 NINJ1 NKAIN4 NLRP1 NOTCH1 NTPCR NUPR1 NYNRIN ORAI3 P3H2 PADI4 PANK1 PANK2 PAQR7 PARD6G PCBP4 PCLO PCNA PDE4C PERP PGAP1 PGF PGPEP1 PHLDA3 PHPT1 PIDD1 PLCL2 PLCXD2 PLEKHF1 PLK2 PLK3 PLLP PLTP PLXNB1 PLXNB2 PMAIP1 PML POLH POU3F1 PPFIBP1 PPM1D PPM1J PPP1R3C PPP4R3A PRDM1 PRKAB1 PRKAB2 PRKX PRODH PSTPIP2 PTAFR PTP4A1 PTPRE PTPRU RABGGTA RAD51C RALGDS RAP2B RBM38 RETSAT REV3L RGL1 RGMA RGS16 RGS20 RHOC RNASE7 RND3 RNF144B RNF19B RPS19 RPS27L RRAD RRM2B S100A2 SAC3D1 SCIN SCN2A SCN3B SCN4B SCRIB SDC4 SEMA3B SERPINB5 SERPINE1 SERTAD1 SESN1 SESN2 SFN SLC12A4 SLC25A45 SLC30A1 SLC44A5 SLC4A11 SLC9A1 SMAD3 SNX2 SOCS4 SPATA18 STAT3 STEAP3 STK17A STX6 SULF2 SUSD6 SYTL1 TAB3 TCAIM TEP1 TET2 TEX9 TGFA TIGAR TLR3 TM7SF3 TMEM63B TMEM68 TMEM8B TNFAIP8 TNFRSF10A TNFRSF10B TNFRSF10C TNFRSF10D TP53 TP53I11 TP53I3 TP53INP1 TP73 TRAF4 TRAK1 TRIAP1 TRIM22 TRIM32 TRIM38 TRIM5 TRIML2 TRIP6 TSGA10 TSKU TSLIG3C TSPAN11 UNC5B UQCC1 VCAN VDR VWCE XPC YPEL3 ZMAT3 ZNF195 ZNF219 ZNF337 ZNF385A ZNF488 ZNF561 ZNF79
Column: 41598_2020_62076_MOESM6_ESM.xlsx-Figure_S5_DGE_RNAseq_DE_results-p53_Gene
Caption: Supplementary information6

Genes (372): ABCD3 ACADS ACOX3 ACTA2 ADRM1 AEN AK5 ALAD ALG14 ALS2CL ALX3 AMBRA1 ANGEL1 ANXA4 AP1M2 ARFIP1 ARHGAP29 ARL5C ASXL1 ATF7IP ATG9A ATM ATP10B ATP5MK BARHL2 BATF2 BAX BBC3 BCAR3 BCL10 BGLAP BOD1 BST2 C1QA C1QB C1QC C1orf74 C5orf34 CAMK2A CASP9 CCDC152 CCDC18 CCNB2 CCNG1 CCNQ CD46 CD83 CDC14A CDC42 CDC7 CDKN1A CDKN2A CELA2B CEP41 CEP85 CHEK2 CHIC1 CLCN6 CLCNKB CLDN2 CLN3 CLVS2 CNEP1R1 CNN3 CNOT3 CNR2 CNTFR COL22A1 COL8A2 CR1L CRYBA4 CRYL1 CTDSPL2 CTRC DAND5 DAZAP1 DBT DCDC2 DCLK1 DCTN1 DDB2 DDX21 DDX60L DEF8 DEFB112 DIPK1A DNAI3 DNASE1 DNPEP DNTTIP2 DPH5 DPYD DR1 DRAM1 DSCAM ECHS1 EDA2R EDNRA EFNA4 EGFL8 EIF3E ELAVL2 ENTPD6 EPHA8 EPHB2 EVA1B EVI5 EXTL2 F3 FAM131C FAM3D FAS FASLG FBXL2 FBXO22 FCAMR FDXR FHAD1 FNBP1L FOXF1 FRK FRRS1 FSD2 FSTL3 FUCA1 FUOM GALE GAS6 GCLC GCLM GDF15 GFI1 GGH GHR GLMN GMPR2 GNL1 GPATCH2L GPR88 GRM7 GTPBP8 HBE1 HCN1 HEATR3 HFM1 HIVEP3 HMGCL HMGN2 HOXC6 HP1BP3 HUWE1 IGFL2 IGSF21 IL17F INTS15 IPCEF1 KCNIP2 KCNJ2 KCNMB4 KIF2C KITLG KLC4 LCE5A LMBRD2 LRCH2 LRRC39 LRRC8D LTV1 LURAP1 LY6G6F LYPLA2 MCUR1 MDM2 MDM4 MED20 MICAL2 MIEF2 MIPEP MLEC MOGAT2 MPV17L2 MSH2 MSI2 MTF2 NIPBL NIPSNAP3A NME1 NME1-NME2 NMRK1 NOL11 NPM1 NUCLEOLIN NUDT4B NUSAP1 NUTM1 OGFOD1 ONECUT2 OR10A5 OR11H6 OR2A12 OR2A14 OR52B4 OR5AS1 OR6X1 ORMDL3 PALMD PBOV1 PCDHB12 PCYT1B PDHB PF4 PHGR1 PHLDA2 PHLDA3 PHPT1 PIGB PIK3CA PITHD1 PLA2G2D PLIN1 PLPPR4 PLPPR5 PMM2 POGZ POU3F3 POU5F2 PPM1D PRAMEF14 PRAMEF15 PRAMEF9 PRP4K PRSS23 PTBP2 PTCHD4 RAB26 RABL2A RAD1 RBBP7 RBM22 RECQL4 RETSAT REXO4 RHOJ RIBC1 RPAP2 RPL22 RPL22L1 RPL30 RPL5 RPS27L RPS28 RRM2B RTCA RUMY1 RUMY2 RUMY3 RUMY4 RWDD3 SASS6 SDCBP SDR16C5 SEC61B SECTM1 SELENOP SESN1 SETD7 SFRP2 SIAE SIGLEC10 SLC10A1 SLC25A34 SLC27A3 SLC30A7 SLC33A2 SLC35A3 SLC36A4 SLC44A3 SLC45A2 SLC71A1 SMC4 SMN1 SNX7 SP4 SPACA4 SPATA18 SPATA20 SPIN2A SPMAP2 SPRYD3 SRSF2 STMN1 STRC SUCLG2 SULT1C4 SYT2 TAF11 TAFA5 TBC1D12 TBCC TECR TERF1 TEX46 TFAP2A TGFBR3 THBS3 THSD1 TINF2 TLCD4 TM7SF3 TMED5 TMEM11 TMEM229B TMEM25 TMEM63A TNFRSF10B TNFRSF10C TOPBP1 TOX TP53 TP53BP1 TP53I11 TPT1 TRAPPC2L TRIAP1 TRIB1 TRIM67 TRIP13 TRMT13 TSC22D1 TSSK2 TTC36 TTK TTLL11 TYSND1 UBE2D3 UPF3B UPK3BL1 UQCC5 UQCRHL USP1 USP11 USP28 USP39 USP49 USP5 USP6NL VANGL2 VCAM1 VPS13B VPS37B WDR43 WDR75 WNT3 WNT4 XKR8 XPC YIPF5 ZBTB17 ZBTB40 ZFAND3 ZG16 ZMAT3 ZMIZ1 ZNF142 ZNF439 ZNF519 ZNF644 ZNF736 ZNF738 ZNF836 ZNF93 ZYX
Column: 41598_2020_62076_MOESM4_ESM.xlsx-Table_S3_USP7_Correlations-Gene_Compound
Caption: R2 = −0.496, and CHEK2 (DEMETER2 R2 = −0.372; CERES R2 = −0.406) (Table **S3**)  Supplementary information4

Paper: PMC7093416
